Paper: PMC10359209
Source: Rummagene, which extracts columns of genes from supplementary tables. Genes are given as human symbols even where the study used another organism, and not in the table's order.

Column: 11356_2023_28180_MOESM2_ESM.xlsx-Larval_survival-Row_well-plate
Caption: (XLSX 98.3 kb)
Genes (10): F8 ATP5PF F12 F10 F9 F7 F3 F5 F11 F2
